Paper: PMC12040002
Source: Rummagene, which extracts columns of genes from supplementary tables. Genes are given as human symbols even where the study used another organism, and not in the table's order.

Column: medi-104-e42267.nxml-Table_2-Target_gene; medi-104-e42267-s003.docx-0-Gene_Name; medi-104-e42267-s004.docx-0-Gene
Genes (15): ADRA1A AKR1B1 BIRC5 CCNB1 CDK1 CYP1A1 CYP1A2 E2F1 IGFBP3 NQO1 NR1I2 NUF2 SPP1 SULT1E1 TOP2A

Column: medi-104-e42267.nxml-Table_3-Candidate_targets
Genes (14): AKR1B1 BIRC5 CCNB1 CDK1 CYP1A1 CYP1A2 E2F1 IGFBP3 NQO1 NR1I2 NUF2 SPP1 SULT1E1 TOP2A

Column: medi-104-e42267.nxml-Table_4-Key_TF
Genes (28): AHR ARID3A BRCA1 E2F1 E2F3 E2F4 EP300 ESR1 FOS HDAC1 IRF1 JUN KLF4 KLF5 NFKB1 NR3C1 PTTG1 RB1 RELA SP1 SP3 TBP TFAP2A TP53 TP73 USF1 VDR YBX1

Column: medi-104-e42267-s001.docx-0-Effective_drug_targets
Genes (183): ABCB1 ABCG2 ACACA ACP3 ADCY2 ADH1C ADRA1A ADRA1B ADRA2A ADRB1 ADRB2 AHR AHSA1 AKR1B1 AKR1C3 AKT1 ALOX5 APP AR BATF3 BAX BCL2 BCL2L1 BIRC5 CA2 CAMSAP3 CASP3 CASP7 CASP8 CASP9 CAV1 CCL2 CCNB1 CCND1 CD36 CD40LG CDK1 CDK4 CDKN1A CHEK2 CHRM1 CHRM2 CHRM3 CHRM4 CHRNA2 CHUK CLDN4 COL1A1 COL3A1 COLQ CTRB1 CTSD CXCL10 CXCL11 CXCL2 CXCL8 CYP1A1 CYP1A2 CYP1B1 CYP3A4 DCAF5 DIO1 DPP4 DRD1 DUOX2 E2F1 E2F2 EDNRA EGF EGFR EIF6 ELK1 ERBB2 ERBB3 F3 F7 FOS GABRA1 GJA1 GSR GSTM1 GSTM2 GSTP1 HAS2 HIF1A HK2 HMOX1 HSF1 HSPA5 HSPB1 ICAM1 IFNG IGF2 IGFBP3 IKBKB IL10 IL1A IL1B IL2RA IL4 IL6ST INSR IRF1 KCNH2 LTA4H MAOA MAOB MAP2 MAPK1 MAPK8 MCL1 MDM2 MET MMP1 MMP2 MMP3 MMP9 MPO MYC NCF1 NCOA1 NCOA2 NFE2L2 NFKBIA NOS2 NOS3 NPEPPS NQO1 NR1I2 NR1I3 NR3C2 NUF2 ODC1 OPRM1 PARP1 PCNA PCOLCE PGR PLAT PLAU PON1 POR PPARA PPARD PPARG PPP3CA PRKCA PRKCB PRSS1 PSMD3 PTGER3 PTGES PTGS1 PTGS2 RAF1 RASA1 RASSF1 RB1 RELA RUNX1T1 RUNX2 RXRA SCN5A SELE SERPINE1 SLC2A4 SLC6A2 SLC6A3 SLC6A4 SLPI SOD1 SPP1 STAT1 SULT1E1 THBD TNFAIP6 TOP1 TOP2A TP53 TYR VCAM1 VEGFA XIAP

Column: medi-104-e42267-s002.docx-0-id
Genes (610): AADAT ACADL ACE2 ACOT12 ACSM3 ACTG2 ACTN2 ADAMTS13 ADAMTSL2 ADGRB3 ADGRE1 ADGRG7 ADH1B ADH4 ADH6 ADIRF ADRA1A ADRA2B AFM AGXT2 AJAP1 AKR1B1 AKR1B10 AKR1D1 ALDH1B1 ALDH3A1 ALDH8A1 ALKAL2 ALLC AMHR2 AMPD1 ANGPTL1 ANGPTL3 ANGPTL6 ANK3 ANKRD55 ANLN ANXA8L1 APCDD1 APOA1 APOA4 APOA5 APOF ARHGEF4 ART1 ASPG ASPM ASPN ASS1 ATP6V0D2 AURKA AURKB B3GAT1 B4GALNT1 BCO2 BEX1 BHMT BICDL2 BIRC5 BLK BMP5 BMPER BUB1 BUB1B C1QTNF7 C5orf46 C7 C8A C9 CA9 CABYR CAMK2B CAND2 CAP2 CAPN6 CCBE1 CCDC170 CCDC196 CCDC3 CCL19 CCL20 CCNA2 CCNB1 CCNB2 CCNE2 CD109 CD160 CD34 CDC20 CDC25C CDC45 CDC6 CDCA2 CDCA3 CDCA5 CDCA8 CDH13 CDH15 CDH16 CDH19 CDHR2 CDK1 CDKN2B CDKN3 CDT1 CELSR3 CENPE CENPF CENPK CENPM CEP55 CETP CFAP251 CFP CFTR CGREF1 CH25H CHEK1 CHIT1 CILP CKAP2L CKMT2 CLDN10 CLEC1B CLEC4G CLEC4M CLGN CLIC6 CLRN3 CLSTN2 CLTRN CNDP1 CNTFR CNTN3 COCH COL11A1 COL15A1 COL2A1 COL6A6 COLEC10 COLEC11 COLEC12 COMP COX7B2 CPS1 CPZ CRHBP CRIP3 CRIPTO3 CSAG1 CSAG2 CSMD1 CSPG4 CTAG1A CTAG2 CTH CTHRC1 CTSV CXCL12 CXCL14 CXCL8 CYP17A1 CYP1A1 CYP1A2 CYP26A1 CYP2A13 CYP2A6 CYP2A7 CYP2B6 CYP2C19 CYP2C8 CYP2C9 CYP39A1 CYP4A11 CYP8B1 DACH1 DACT2 DBH DBNDD1 DCAF4L2 DCN DCSTAMP DEFB1 DHRS2 DIRAS3 DLGAP5 DMKN DMRTC1 DNASE1L3 DPF3 DPT DSCAML1 DSCC1 DTL DYDC2 E2F1 E2F7 E2F8 ECRG4 EDN2 EFS EHD3 ENO3 ENPP5 EPCAM EPCIP EPO EPS8L1 ERCC6L ESCO2 ETNPPL EVC EVC2 EXO1 FA2H FAM111B FAM133A FAM151A FAM3B FAM9B FBLN5 FBP1 FCGR2B FCN2 FCN3 FCRL2 FCRL5 FGF21 FGF23 FLVCR1 FMO2 FOXM1 FREM1 FSTL5 FXYD2 GABRB3 GABRD GAGE7 GAS1 GATA5 GBA3 GCGR GCNT3 GDF2 GGT5 GHR GLOD5 GLS2 GLYAT GLYATL1 GNMT GPC3 GPD1 GPM6A GPR158 GPRIN1 GPSM2 GREM2 GRM8 GSTZ1 GTSE1 GYS2 GZMK H1-5 H3C7 HAMP HAND2 HAO2 HEPACAM HGF HGFAC HHIP HHIPL2 HIGD1B HJURP HMGCS2 HMMR HOGA1 HOXA10 HOXA13 HOXC9 HPD HRCT1 HS3ST2 HSD17B13 IDO2 IGF2BP1 IGF2BP3 IGFALS IGFBP3 IGFBP6 IGLL5 IL13RA2 IL20RA IL7R IRX3 ISX ITLN1 JCHAIN KAZN KBTBD11 KCNJ16 KCNJ5 KCNK17 KCNK5 KDM8 KIF11 KIF14 KIF15 KIF18A KIF18B KIF20A KIF2C KIF4A KIFC1 KLK10 KLK11 KLKB1 KMO KRT19 KRT222 KRT7 KRTCAP3 LAMA2 LAMC3 LCAT LCN2 LDLRAD1 LECT2 LEPR LHX2 LIFR LOC102724197 LPL LRAT LRRC19 LRRC4C LRRN1 LTK LUM LY6E LYPD1 MAD2L1 MAGEA1 MAGEA12 MAGEA2B MAGEA8 MAGEC2 MAPK10 MAPT MARCO MBL2 MCM10 MDK MELK MEP1A MEP1B MFAP4 MFSD2A MFSD6L MKI67 MKRN3 MME MMP11 MMP12 MMP7 MND1 MOGAT2 MPPED1 MRAP2 MT1E MT1M MYH13 MYH2 MYH4 MYOM2 MZB1 NAT2 NCAPG NCAPH NDC80 NDST3 NEIL3 NEK2 NGFR NME5 NMUR1 NOL4 NOX4 NPTX2 NPY1R NQO1 NR1I2 NSUN7 NUF2 NXF3 OAT ODAM OIP5 OIT3 OLFML3 OSR2 OTC OVOL2 PAGE2 PAGE2B PAGE4 PAGE5 PAMR1 PBK PCDH18 PCDH9 PCK1 PCOLCE2 PDE8B PDGFRA PDIA2 PEG10 PGC PGLYRP2 PHACTR3 PHGDH PHLDA2 PKHD1 PKP3 PLAC8 PLCXD3 PLGLB1 PLK1 PLPP4 PLPPR4 POSTN POU2AF1 PPP1R1C PPP1R9A PRC1 PRKAR2B PROM1 PROZ PTGDS PTGIS PTH1R PTN PTPN13 PTTG1 PTTG2 PVALB PWWP3B PXDNL PYROXD2 PZP RAB25 RAB3A RAB3B RACGAP1 RAD54L RASL11B RBM24 RBMS3 RBP1 RDH16 RECQL4 REG1A REG3A REG3G RFPL1 RFPL2 RIC3 RIPOR3 RNF150 ROBO1 RRM2 RSPO3 RTL9 RUMY4 S100A14 S100P SAA4 SACK1D SACK1F SAMD11 SCARA5 SCN7A SCRG1 SDCBP2 SELP SERPINA11 SFRP1 SFRP4 SFRP5 SGCA SGO2 SHBG SHCBP1 SIGLEC11 SIX1 SIX4 SKA1 SKA3 SKAP1 SLC10A1 SLC22A1 SLC25A47 SLC38A4 SLC39A5 SLC3A1 SLC5A1 SLC6A12 SLC7A11 SLCO1B3 SLCO4C1 SLFN13 SLITRK6 SMIM24 SMPX SOX2 SPATA18 SPC24 SPC25 SPINK5 SPINT2 SPOCK1 SPON1 SPP1 SPP2 SPX SQLE SRD5A2 SRPX SSX1 SSX4B STAB2 STC2 STEAP4 STRIP2 SULF2 SULT1C2 SULT1E1 SULT2A1 SUSD4 SYT13 SYT8 TACSTD2 TAFA5 TBX15 TCF21 TDO2 TDRKH TERT TEX19 TF TFPI2 TGM3 THBS4 THRSP TICRR TIMD4 TM4SF19 TMC4 TMC5 TMC7 TMEM125 TMEM132C TMEM139 TMEM154 TMEM266 TMEM45A TNFRSF12A TNFRSF17 TNN TOP2A TPPP2 TPX2 TREH TREM2 TRIP13 TROAP TRPV4 TRPV6 TSLP TSPY3 TSPYL5 TTK TTYH1 TUBE1 TXNRD1 UBE2C UBE2T UGT2B28 UGT2B7 UNC93A UPP2 UROC1 VCX VCX3A VIPR1 VSIG2 VSIG4 VTCN1 WDR72 WDR76 WFDC2 WNK4 XAGE1A ZDBF2 ZG16 ZIC1 ZNF385B ZSWIM5 ZWINT
